Paper: PMC10935833
Source: Rummagene, which extracts columns of genes from supplementary tables. Genes are given as human symbols even where the study used another organism, and not in the table's order.

Column: 12964_2024_Article_1544.nxml-Table_1-Chemokines
Genes (6): CCL19, CCL2, CCL5, CXCR2, CXCR3, CXCR5
